Paper: PMC2559876
Gene lists read by software from the paper's tables and supplementary files (Rummagene). Names were converted to human gene symbols, whatever the organism studied; row order is not kept.

Column: 1471-2164-9-S2-S12.nxml--93_Probesets_Merged_Network
Caption: of connections of the nine most connected genes (central genes) is presented in Table **1**  Central genes in networks from figure 2 and their number of connection within the networkGeneTNFIFNGTP53IL1BIL6CDKN1AIL15F2EGF
Genes (9): BMP2, CTNNB1, E2F1, FOS, IFNG, IL4, NFYB, TGFB1, TNF

Column: 1471-2164-9-S2-S12.nxml--Unnamed_2
Genes (9): CDKN1A, EGF, F2, IFNG, IL15, IL1B, IL6, TNF, TP53
